Paper: PMC5517040 (part 29 of 40)
Gene lists read by software from the paper's tables and supplementary files (Rummagene). Names were converted to human gene symbols, whatever the organism studied; row order is not kept.

Column: pcbi.1005633.s013.xlsx-Table_S11-Unnamed_104
Caption: influenza symptoms, as shown in Fig 3 and S2 Fig. There were 10 sDNBs (**S11 Table**)  sDNB and early-warning signals based on the other threshold.(XLSX)  Click here for additional data file
Genes (9): IFI16, GLA, ZBP1, RDX, TMED2, TMEM35A, TFEC, RALB, SQLE

Column: pcbi.1005633.s013.xlsx-Table_S11-Unnamed_105
Caption: influenza symptoms, as shown in Fig 3 and S2 Fig. There were 10 sDNBs (**S11 Table**)  sDNB and early-warning signals based on the other threshold.(XLSX)  Click here for additional data file
Genes (9): ZBP1, ELF1, OASL, LILRB4, MSRB1, DNAJA1, TSPAN8, PSTPIP2, TENT5A

Column: pcbi.1005633.s013.xlsx-Table_S11-Unnamed_106
Caption: influenza symptoms, as shown in Fig 3 and S2 Fig. There were 10 sDNBs (**S11 Table**)  sDNB and early-warning signals based on the other threshold.(XLSX)  Click here for additional data file
Genes (9): TBCC, SERPINA7, MYL6, ATF5, CNDP2, STX17, LPAR1, VAMP3, CTSL

Column: pcbi.1005633.s013.xlsx-Table_S11-Unnamed_107
Caption: influenza symptoms, as shown in Fig 3 and S2 Fig. There were 10 sDNBs (**S11 Table**)  sDNB and early-warning signals based on the other threshold.(XLSX)  Click here for additional data file
Genes (9): AIM2, TDRD7, IRF1, TAX1BP1, N4BP1, LYRM2, APOL3, LAP3, GAL

Column: pcbi.1005633.s013.xlsx-Table_S11-Unnamed_108
Caption: influenza symptoms, as shown in Fig 3 and S2 Fig. There were 10 sDNBs (**S11 Table**)  sDNB and early-warning signals based on the other threshold.(XLSX)  Click here for additional data file
Genes (9): GCH1, GLRX, PSD3, GLTP, GSDMD, OMG, CHD1, JAK2, EIF2AK2

Column: pcbi.1005633.s013.xlsx-Table_S11-Unnamed_109
Caption: influenza symptoms, as shown in Fig 3 and S2 Fig. There were 10 sDNBs (**S11 Table**)  sDNB and early-warning signals based on the other threshold.(XLSX)  Click here for additional data file
Genes (9): DHX58, DNAJA1, TOR1A, ZBP1, CH25H, ALDH3B1, CYBB, MX2, PEG3

Column: pcbi.1005633.s013.xlsx-Table_S11-Unnamed_110
Caption: influenza symptoms, as shown in Fig 3 and S2 Fig. There were 10 sDNBs (**S11 Table**)  sDNB and early-warning signals based on the other threshold.(XLSX)  Click here for additional data file
Genes (9): ZNF552, DNAJB14, ELF1, MAGT1, LILRB1, PSMA6, SNRPF, HESX1, IL1RN

Column: pcbi.1005633.s013.xlsx-Table_S11-Unnamed_111
Caption: influenza symptoms, as shown in Fig 3 and S2 Fig. There were 10 sDNBs (**S11 Table**)  sDNB and early-warning signals based on the other threshold.(XLSX)  Click here for additional data file
Genes (9): FERMT2, LAMP3, SCRN3, ZNF430, FAS, FANCA, GTPBP2, SCMH1, APOL1

Column: pcbi.1005633.s013.xlsx-Table_S11-Unnamed_112
Caption: influenza symptoms, as shown in Fig 3 and S2 Fig. There were 10 sDNBs (**S11 Table**)  sDNB and early-warning signals based on the other threshold.(XLSX)  Click here for additional data file
Genes (9): C1QA, KIAA0319L, JAK2, CLIC1, OAS2, BLOC1S1, PML, GAD1, APOC1

Column: pcbi.1005633.s013.xlsx-Table_S11-Unnamed_113
Caption: influenza symptoms, as shown in Fig 3 and S2 Fig. There were 10 sDNBs (**S11 Table**)  sDNB and early-warning signals based on the other threshold.(XLSX)  Click here for additional data file
Genes (9): GCH1, ACSL4, AP1S2, DRAP1, PBK, IFIT3, DCLRE1C, RUBCN, LYZ

Column: pcbi.1005633.s013.xlsx-Table_S11-Unnamed_114
Caption: influenza symptoms, as shown in Fig 3 and S2 Fig. There were 10 sDNBs (**S11 Table**)  sDNB and early-warning signals based on the other threshold.(XLSX)  Click here for additional data file
Genes (9): TUSC3, IFI6, MAD2L1BP, GIPC2, NFIL3, ERO1A, OASL, FRK, IL1RN

Column: pcbi.1005633.s013.xlsx-Table_S11-Unnamed_115
Caption: influenza symptoms, as shown in Fig 3 and S2 Fig. There were 10 sDNBs (**S11 Table**)  sDNB and early-warning signals based on the other threshold.(XLSX)  Click here for additional data file
Genes (9): IGF2BP3, ADCK2, RUBCN, FZD1, LAPTM4B, PRRG4, SMCO4, TLK1, CYBB

Column: pcbi.1005633.s013.xlsx-Table_S11-Unnamed_116
Caption: influenza symptoms, as shown in Fig 3 and S2 Fig. There were 10 sDNBs (**S11 Table**)  sDNB and early-warning signals based on the other threshold.(XLSX)  Click here for additional data file
Genes (9): CHMP5, LRCH1, CCN2, TNFAIP6, SAT1, NPTX1, TMEM255A, HNRNPC, WARS1

Column: pcbi.1005633.s013.xlsx-Table_S11-Unnamed_117
Caption: influenza symptoms, as shown in Fig 3 and S2 Fig. There were 10 sDNBs (**S11 Table**)  sDNB and early-warning signals based on the other threshold.(XLSX)  Click here for additional data file
Genes (9): CTSL, EIF2AK2, IFIH1, LILRB1, TRIM27, GORASP1, NAV2, SLIRP, WARS1

Column: pcbi.1005633.s013.xlsx-Table_S11-Unnamed_118
Caption: influenza symptoms, as shown in Fig 3 and S2 Fig. There were 10 sDNBs (**S11 Table**)  sDNB and early-warning signals based on the other threshold.(XLSX)  Click here for additional data file
Genes (9): NRIP3, PPP4R2, IFI35, SP110, TNFAIP3, CCRL2, AKR1C1, BST2, IFIT5

Column: pcbi.1005633.s013.xlsx-Table_S11-Unnamed_119
Caption: influenza symptoms, as shown in Fig 3 and S2 Fig. There were 10 sDNBs (**S11 Table**)  sDNB and early-warning signals based on the other threshold.(XLSX)  Click here for additional data file
Genes (8): GNG12, PGK1, TMEM62, GBP1, SLC31A2, ELK4, STAT1, SP110

Column: pcbi.1005633.s013.xlsx-Table_S11-Unnamed_120
Caption: influenza symptoms, as shown in Fig 3 and S2 Fig. There were 10 sDNBs (**S11 Table**)  sDNB and early-warning signals based on the other threshold.(XLSX)  Click here for additional data file
Genes (9): HINT1, IFI35, SIK1, RSL24D1, GSDMD, ARHGEF10L, PRDX1, DHX58, BLOC1S1

Column: pcbi.1005633.s013.xlsx-Table_S11-Unnamed_121
Caption: influenza symptoms, as shown in Fig 3 and S2 Fig. There were 10 sDNBs (**S11 Table**)  sDNB and early-warning signals based on the other threshold.(XLSX)  Click here for additional data file
Genes (9): IL1RN, RAD51AP1, EIF2AK2, EVI2A, TREX1, TMEM156, STX7, LAMP3, BST2

Column: pcbi.1005633.s013.xlsx-Table_S11-Unnamed_122
Caption: influenza symptoms, as shown in Fig 3 and S2 Fig. There were 10 sDNBs (**S11 Table**)  sDNB and early-warning signals based on the other threshold.(XLSX)  Click here for additional data file
Genes (9): IRF9, ALDH1A2, GADD45B, ASGR2, EGR2, SCO2, PGK1, S100A8, CKS2

Column: pcbi.1005633.s013.xlsx-Table_S11-Unnamed_123
Caption: influenza symptoms, as shown in Fig 3 and S2 Fig. There were 10 sDNBs (**S11 Table**)  sDNB and early-warning signals based on the other threshold.(XLSX)  Click here for additional data file
Genes (9): CHMP5, RTP4, IGF2BP3, DHX58, RNFT1, GTPBP2, C3AR1, CALU, RPL12

Column: pcbi.1005633.s013.xlsx-Table_S11-Unnamed_124
Caption: influenza symptoms, as shown in Fig 3 and S2 Fig. There were 10 sDNBs (**S11 Table**)  sDNB and early-warning signals based on the other threshold.(XLSX)  Click here for additional data file
Genes (9): IFIT5, SIGLEC1, CAMK1D, RALB, CMTR1, OASL, WARS1, CCNA1, LOXL1

Column: pcbi.1005633.s013.xlsx-Table_S11-Unnamed_125
Caption: influenza symptoms, as shown in Fig 3 and S2 Fig. There were 10 sDNBs (**S11 Table**)  sDNB and early-warning signals based on the other threshold.(XLSX)  Click here for additional data file
Genes (9): FXYD6, NCAPG, DUSP5, KCNIP2, PLAUR, AKAP7, NME1, TIMM10, TRIM14

Column: pcbi.1005633.s013.xlsx-Table_S11-Unnamed_126
Caption: influenza symptoms, as shown in Fig 3 and S2 Fig. There were 10 sDNBs (**S11 Table**)  sDNB and early-warning signals based on the other threshold.(XLSX)  Click here for additional data file
Genes (9): HACD3, MLH3, HMGN5, FA2H, FXR1, RP2, PDGFRL, KIAA0040, DUSP3

Column: pcbi.1005633.s013.xlsx-Table_S11-Unnamed_127
Caption: influenza symptoms, as shown in Fig 3 and S2 Fig. There were 10 sDNBs (**S11 Table**)  sDNB and early-warning signals based on the other threshold.(XLSX)  Click here for additional data file
Genes (9): BST2, ISG20, CXCL9, DHX58, CKS2, PLCB4, NT5C2, H3C1, RPN1

Column: pcbi.1005633.s013.xlsx-Table_S11-Unnamed_128
Caption: influenza symptoms, as shown in Fig 3 and S2 Fig. There were 10 sDNBs (**S11 Table**)  sDNB and early-warning signals based on the other threshold.(XLSX)  Click here for additional data file
Genes (9): TOX3, AKR1A1, FANCA, MX2, AFF1, ATG3, ERH, MAP2K6, PGK1

Column: pcbi.1005633.s013.xlsx-Table_S11-Unnamed_129
Caption: influenza symptoms, as shown in Fig 3 and S2 Fig. There were 10 sDNBs (**S11 Table**)  sDNB and early-warning signals based on the other threshold.(XLSX)  Click here for additional data file
Genes (9): NUDT3, NDUFV2, C3AR1, IFIT5, JAK2, PHF11, IFIH1, PFDN5, IFIT3

Column: pcbi.1005633.s013.xlsx-Table_S11-Unnamed_130
Caption: influenza symptoms, as shown in Fig 3 and S2 Fig. There were 10 sDNBs (**S11 Table**)  sDNB and early-warning signals based on the other threshold.(XLSX)  Click here for additional data file
Genes (9): CMKLR1, NTS, MICB, RNFT1, LHFPL2, CYBB, CHMP5, SOCS3, IRAK4

Column: pcbi.1005633.s013.xlsx-Table_S11-Unnamed_131
Caption: influenza symptoms, as shown in Fig 3 and S2 Fig. There were 10 sDNBs (**S11 Table**)  sDNB and early-warning signals based on the other threshold.(XLSX)  Click here for additional data file
Genes (9): DNAJA2, NT5C2, CHMP5, ATF5, PHF11, PSMB9, DCT, ETV6, APOL1

Column: pcbi.1005633.s013.xlsx-Table_S11-Unnamed_132
Caption: influenza symptoms, as shown in Fig 3 and S2 Fig. There were 10 sDNBs (**S11 Table**)  sDNB and early-warning signals based on the other threshold.(XLSX)  Click here for additional data file
Genes (9): LDHA, SCO2, ANXA5, KCNG2, SAMHD1, SCN1A, LAP3, CCL7, CMTR1

Column: pcbi.1005633.s013.xlsx-Table_S11-Unnamed_133
Caption: influenza symptoms, as shown in Fig 3 and S2 Fig. There were 10 sDNBs (**S11 Table**)  sDNB and early-warning signals based on the other threshold.(XLSX)  Click here for additional data file
Genes (9): RTCB, HLA-DMA, ASB8, STX7, CLEC2B, LPL, STXBP1, HPCAL4, TOP1

Column: pcbi.1005633.s013.xlsx-Table_S11-Unnamed_134
Caption: influenza symptoms, as shown in Fig 3 and S2 Fig. There were 10 sDNBs (**S11 Table**)  sDNB and early-warning signals based on the other threshold.(XLSX)  Click here for additional data file
Genes (9): VAMP3, USP25, GTPBP2, PRDM1, DDX50, EPB41L5, NNMT, IFI16, EVI2A

Column: pcbi.1005633.s013.xlsx-Table_S11-Unnamed_135
Caption: influenza symptoms, as shown in Fig 3 and S2 Fig. There were 10 sDNBs (**S11 Table**)  sDNB and early-warning signals based on the other threshold.(XLSX)  Click here for additional data file
Genes (9): NUDT2, CASP7, NBN, MX2, GCNT2, DESI1, BST2, PLPP3, DCLRE1C

Column: pcbi.1005633.s013.xlsx-Table_S11-Unnamed_136
Caption: influenza symptoms, as shown in Fig 3 and S2 Fig. There were 10 sDNBs (**S11 Table**)  sDNB and early-warning signals based on the other threshold.(XLSX)  Click here for additional data file
Genes (8): ASGR2, KRT38, CASP7, OAS2, NDUFB6, LYRM2, IL1RN, PAWR

Column: pcbi.1005633.s013.xlsx-Table_S11-Unnamed_137
Caption: influenza symptoms, as shown in Fig 3 and S2 Fig. There were 10 sDNBs (**S11 Table**)  sDNB and early-warning signals based on the other threshold.(XLSX)  Click here for additional data file
Genes (9): PLAAT2, IGFBP6, APOL6, IFIH1, TDRD7, PGK1, RPS20, USP15, ANXA5

Column: pcbi.1005633.s013.xlsx-Table_S11-Unnamed_138
Caption: influenza symptoms, as shown in Fig 3 and S2 Fig. There were 10 sDNBs (**S11 Table**)  sDNB and early-warning signals based on the other threshold.(XLSX)  Click here for additional data file
Genes (9): PHF11, CENPF, NIT1, NKIRAS2, TDRD7, LSM3, DBF4B, COX7A2, NLGN1

Column: pcbi.1005633.s013.xlsx-Table_S11-Unnamed_139
Caption: influenza symptoms, as shown in Fig 3 and S2 Fig. There were 10 sDNBs (**S11 Table**)  sDNB and early-warning signals based on the other threshold.(XLSX)  Click here for additional data file
Genes (9): TGS1, ACOT7, PRKAG2, TMEM62, IRAK4, STX17, PLSCR1, LSM7, EVI2A

Column: pcbi.1005633.s013.xlsx-Table_S11-Unnamed_140
Caption: influenza symptoms, as shown in Fig 3 and S2 Fig. There were 10 sDNBs (**S11 Table**)  sDNB and early-warning signals based on the other threshold.(XLSX)  Click here for additional data file
Genes (9): PTPRN2, ZNF91, FUT4, SIGLEC1, FGA, IFI16, H2BC17, DNAJB14, DRAP1

Column: pcbi.1005633.s013.xlsx-Table_S11-Unnamed_141
Caption: influenza symptoms, as shown in Fig 3 and S2 Fig. There were 10 sDNBs (**S11 Table**)  sDNB and early-warning signals based on the other threshold.(XLSX)  Click here for additional data file
Genes (9): PSMB8, STAT2, CAPZA2, RBX1, CD59, ATP5ME, LAIR1, TAX1BP1, PAQR5

Column: pcbi.1005633.s013.xlsx-Table_S11-Unnamed_142
Caption: influenza symptoms, as shown in Fig 3 and S2 Fig. There were 10 sDNBs (**S11 Table**)  sDNB and early-warning signals based on the other threshold.(XLSX)  Click here for additional data file
Genes (9): DAPP1, LMO2, COPS2, CNP, LMNB1, GSTK1, PDP1, BST2, SMARCA1

Column: pcbi.1005633.s013.xlsx-Table_S11-Unnamed_143
Caption: influenza symptoms, as shown in Fig 3 and S2 Fig. There were 10 sDNBs (**S11 Table**)  sDNB and early-warning signals based on the other threshold.(XLSX)  Click here for additional data file
Genes (9): KLF5, MAP2K6, DDAH1, SIK1, RIGI, STX11, EXOSC9, SP110, LILRB4

Column: pcbi.1005633.s013.xlsx-Table_S11-Unnamed_144
Caption: influenza symptoms, as shown in Fig 3 and S2 Fig. There were 10 sDNBs (**S11 Table**)  sDNB and early-warning signals based on the other threshold.(XLSX)  Click here for additional data file
Genes (9): RGL1, QPCTL, ELK4, ISG20, TFPI2, ZBP1, SP110, SPC25, CCNJ

Column: pcbi.1005633.s013.xlsx-Table_S11-Unnamed_145
Caption: influenza symptoms, as shown in Fig 3 and S2 Fig. There were 10 sDNBs (**S11 Table**)  sDNB and early-warning signals based on the other threshold.(XLSX)  Click here for additional data file
Genes (9): RND3, MAGOH, IFIT3, SLC68A1, IFI35, GTPBP2, MYH2, SAT1, ATOX1

Column: pcbi.1005633.s013.xlsx-Table_S11-Unnamed_146
Caption: influenza symptoms, as shown in Fig 3 and S2 Fig. There were 10 sDNBs (**S11 Table**)  sDNB and early-warning signals based on the other threshold.(XLSX)  Click here for additional data file
Genes (9): SUB1, GABPA, MZB1, STK3, KLF5, PJA2, NPC2, PLAUR, STK16

Column: pcbi.1005633.s013.xlsx-Table_S11-Unnamed_147
Caption: influenza symptoms, as shown in Fig 3 and S2 Fig. There were 10 sDNBs (**S11 Table**)  sDNB and early-warning signals based on the other threshold.(XLSX)  Click here for additional data file
Genes (9): FKBP14, DUSP3, TNFAIP6, DNAJA2, SP100, RPL39L, CPEB3, RPS3, CHRNB1

Column: pcbi.1005633.s013.xlsx-Table_S11-Unnamed_148
Caption: influenza symptoms, as shown in Fig 3 and S2 Fig. There were 10 sDNBs (**S11 Table**)  sDNB and early-warning signals based on the other threshold.(XLSX)  Click here for additional data file
Genes (9): SOBP, NRIP1, ERBB3, BST2, TFEC, SLK, SCO2, CASP1, SUPT4H1

Column: pcbi.1005633.s013.xlsx-Table_S11-Unnamed_149
Caption: influenza symptoms, as shown in Fig 3 and S2 Fig. There were 10 sDNBs (**S11 Table**)  sDNB and early-warning signals based on the other threshold.(XLSX)  Click here for additional data file
Genes (9): ZNF430, MILR1, PTPRN2, FAT1, TMEM140, PHLDA2, STAT2, PRPF39, IFIT2

Column: pcbi.1005633.s013.xlsx-Table_S11-Unnamed_150
Caption: influenza symptoms, as shown in Fig 3 and S2 Fig. There were 10 sDNBs (**S11 Table**)  sDNB and early-warning signals based on the other threshold.(XLSX)  Click here for additional data file
Genes (9): MAGEA1, ATP6V1G1, ANOS1, TTI1, RGS1, CTSS, RSAD2, OAS2, VMP1

Column: pcbi.1005633.s013.xlsx-Table_S11-Unnamed_151
Caption: influenza symptoms, as shown in Fig 3 and S2 Fig. There were 10 sDNBs (**S11 Table**)  sDNB and early-warning signals based on the other threshold.(XLSX)  Click here for additional data file
Genes (9): KIAA0319L, ASGR2, CCDC102B, FADS1, CCRL2, GCNT1, TOR1B, PRDX1, DUSP6

Column: pcbi.1005633.s013.xlsx-Table_S11-Unnamed_152
Caption: influenza symptoms, as shown in Fig 3 and S2 Fig. There were 10 sDNBs (**S11 Table**)  sDNB and early-warning signals based on the other threshold.(XLSX)  Click here for additional data file
Genes (9): GADD45B, TFPI2, MICB, GCH1, HIGD1A, CERT1, ISG15, NR2F2, XAF1

Column: pcbi.1005633.s013.xlsx-Table_S11-Unnamed_153
Caption: influenza symptoms, as shown in Fig 3 and S2 Fig. There were 10 sDNBs (**S11 Table**)  sDNB and early-warning signals based on the other threshold.(XLSX)  Click here for additional data file
Genes (9): STAT1, IFI6, DNPH1, RASGRP3, PRPF40A, DNAJA1, FAS, CCL2, ZDHHC3

Column: pcbi.1005633.s013.xlsx-Table_S11-Unnamed_154
Caption: influenza symptoms, as shown in Fig 3 and S2 Fig. There were 10 sDNBs (**S11 Table**)  sDNB and early-warning signals based on the other threshold.(XLSX)  Click here for additional data file
Genes (9): DBF4B, RNFT1, RIF1, NUP214, CDC27, NID2, IRF9, GSDMD, APOH

Column: pcbi.1005633.s013.xlsx-Table_S11-Unnamed_155
Caption: influenza symptoms, as shown in Fig 3 and S2 Fig. There were 10 sDNBs (**S11 Table**)  sDNB and early-warning signals based on the other threshold.(XLSX)  Click here for additional data file
Genes (9): MYOF, LUM, WAC, SLC27A3, CASP10, KCNE1, SAMD9, ENSA, LPAR6

Column: pcbi.1005633.s013.xlsx-Table_S11-Unnamed_156
Caption: influenza symptoms, as shown in Fig 3 and S2 Fig. There were 10 sDNBs (**S11 Table**)  sDNB and early-warning signals based on the other threshold.(XLSX)  Click here for additional data file
Genes (9): CAPZA2, PSMA4, SCNN1B, CD40, LTBR, KIAA0930, C6orf62, HERC5, TYR

Column: pcbi.1005633.s013.xlsx-Table_S11-Unnamed_157
Caption: influenza symptoms, as shown in Fig 3 and S2 Fig. There were 10 sDNBs (**S11 Table**)  sDNB and early-warning signals based on the other threshold.(XLSX)  Click here for additional data file
Genes (9): SMCO4, VPS9D1, LPAR6, ACOT9, NDUFB3, MAP2K6, NASP, DHX58, IFT81

Column: pcbi.1005633.s013.xlsx-Table_S11-Unnamed_158
Caption: influenza symptoms, as shown in Fig 3 and S2 Fig. There were 10 sDNBs (**S11 Table**)  sDNB and early-warning signals based on the other threshold.(XLSX)  Click here for additional data file
Genes (8): CHD1, FN1, ACVRL1, COL8A2, RNF128, SERPING1, IRF7, JAK2

Column: pcbi.1005633.s013.xlsx-Table_S11-Unnamed_159
Caption: influenza symptoms, as shown in Fig 3 and S2 Fig. There were 10 sDNBs (**S11 Table**)  sDNB and early-warning signals based on the other threshold.(XLSX)  Click here for additional data file
Genes (9): RAB33B, DNAJA1, FIS1, PARP11, CASP10, PHLDA2, SEC22B, OAS1, ISG15

Column: pcbi.1005633.s013.xlsx-Table_S11-Unnamed_160
Caption: influenza symptoms, as shown in Fig 3 and S2 Fig. There were 10 sDNBs (**S11 Table**)  sDNB and early-warning signals based on the other threshold.(XLSX)  Click here for additional data file
Genes (9): TOR1AIP1, PLAGL1, MTHFD2, TM4SF1, BIK, CHMP5, TRIM14, BMPR2, IFI44

Column: pcbi.1005633.s013.xlsx-Table_S11-Unnamed_161
Caption: influenza symptoms, as shown in Fig 3 and S2 Fig. There were 10 sDNBs (**S11 Table**)  sDNB and early-warning signals based on the other threshold.(XLSX)  Click here for additional data file
Genes (9): GLRA1, ADAP2, FAM32A, RIPK1, SCO2, AIDA, MX2, EPB41L3, SLC7A11

Column: pcbi.1005633.s013.xlsx-Table_S11-Unnamed_162
Caption: influenza symptoms, as shown in Fig 3 and S2 Fig. There were 10 sDNBs (**S11 Table**)  sDNB and early-warning signals based on the other threshold.(XLSX)  Click here for additional data file
Genes (9): ZBP1, DCLRE1C, TRIM22, GPD2, MRPL13, NMU, RGL1, WARS1, RTP4

Column: pcbi.1005633.s013.xlsx-Table_S11-Unnamed_163
Caption: influenza symptoms, as shown in Fig 3 and S2 Fig. There were 10 sDNBs (**S11 Table**)  sDNB and early-warning signals based on the other threshold.(XLSX)  Click here for additional data file
Genes (9): STX7, ZNF136, IRF7, TMEM140, BCHE, ETV6, SERPINB2, MT1E, CTSS

Column: pcbi.1005633.s013.xlsx-Table_S11-Unnamed_164
Caption: influenza symptoms, as shown in Fig 3 and S2 Fig. There were 10 sDNBs (**S11 Table**)  sDNB and early-warning signals based on the other threshold.(XLSX)  Click here for additional data file
Genes (9): SLAMF8, TFEC, PRDM13, IFIT3, GPR50, AURKB, SP110, PSEN2, TMEM140

Column: pcbi.1005633.s013.xlsx-Table_S11-Unnamed_165
Caption: influenza symptoms, as shown in Fig 3 and S2 Fig. There were 10 sDNBs (**S11 Table**)  sDNB and early-warning signals based on the other threshold.(XLSX)  Click here for additional data file
Genes (9): UBE2L6, CIAO1, RTN4, NBN, TAGLN, USP15, DEFB126, AHCY, NRIP1

Column: pcbi.1005633.s013.xlsx-Table_S11-Unnamed_166
Caption: influenza symptoms, as shown in Fig 3 and S2 Fig. There were 10 sDNBs (**S11 Table**)  sDNB and early-warning signals based on the other threshold.(XLSX)  Click here for additional data file
Genes (8): KIAA0040, KLRC4, PPIC, ATOX1, H4C8, ARK2N, VAMP5, IRAK4

Column: pcbi.1005633.s013.xlsx-Table_S11-Unnamed_167
Caption: influenza symptoms, as shown in Fig 3 and S2 Fig. There were 10 sDNBs (**S11 Table**)  sDNB and early-warning signals based on the other threshold.(XLSX)  Click here for additional data file
Genes (9): ABCG2, GM2A, CTBS, SLC12A8, SNTB1, MRPL42, PDK1, OSMR, BFAR

Column: pcbi.1005633.s013.xlsx-Table_S11-Unnamed_168
Caption: influenza symptoms, as shown in Fig 3 and S2 Fig. There were 10 sDNBs (**S11 Table**)  sDNB and early-warning signals based on the other threshold.(XLSX)  Click here for additional data file
Genes (8): ELF1, DRAP1, RPS27L, ASGR2, ORC1, IRF2, GM2A, HERC3

Column: pcbi.1005633.s013.xlsx-Table_S11-Unnamed_169
Caption: influenza symptoms, as shown in Fig 3 and S2 Fig. There were 10 sDNBs (**S11 Table**)  sDNB and early-warning signals based on the other threshold.(XLSX)  Click here for additional data file
Genes (9): CMTR1, AKIRIN1, XAF1, GBP1, RPL11, IFIH1, SNTB1, RPS24, TMEM177

Column: pcbi.1005633.s013.xlsx-Table_S11-Unnamed_170
Caption: influenza symptoms, as shown in Fig 3 and S2 Fig. There were 10 sDNBs (**S11 Table**)  sDNB and early-warning signals based on the other threshold.(XLSX)  Click here for additional data file
Genes (9): IGSF6, PMEL, APOA2, DENND1A, PLA2G7, BLOC1S1, RIGI, CASP1, TLR8

Column: pcbi.1005633.s013.xlsx-Table_S11-Unnamed_171
Caption: influenza symptoms, as shown in Fig 3 and S2 Fig. There were 10 sDNBs (**S11 Table**)  sDNB and early-warning signals based on the other threshold.(XLSX)  Click here for additional data file
Genes (9): SIK1, ATG7, DNPH1, KIF4A, PSME2, LTBR, SCD, TRIM21, AP1S2

Column: pcbi.1005633.s013.xlsx-Table_S11-Unnamed_172
Caption: influenza symptoms, as shown in Fig 3 and S2 Fig. There were 10 sDNBs (**S11 Table**)  sDNB and early-warning signals based on the other threshold.(XLSX)  Click here for additional data file
Genes (9): TRIM38, PHF11, IFI16, RALB, ZIC1, ACSL4, VRK2, CASP1, SAMD9

Column: pcbi.1005633.s013.xlsx-Table_S11-Unnamed_173
Caption: influenza symptoms, as shown in Fig 3 and S2 Fig. There were 10 sDNBs (**S11 Table**)  sDNB and early-warning signals based on the other threshold.(XLSX)  Click here for additional data file
Genes (9): SLC27A3, DDX60, OAS2, IL10, IRF9, IRF7, DESI1, POLE2, ZNHIT1

Column: pcbi.1005633.s013.xlsx-Table_S11-Unnamed_174
Caption: influenza symptoms, as shown in Fig 3 and S2 Fig. There were 10 sDNBs (**S11 Table**)  sDNB and early-warning signals based on the other threshold.(XLSX)  Click here for additional data file
Genes (9): IFNGR1, CAPZA2, CTSB, GYG1, TMEM255A, EXO5, CD86, VEGFA, SPTLC2

Column: pcbi.1005633.s013.xlsx-Table_S11-Unnamed_175
Caption: influenza symptoms, as shown in Fig 3 and S2 Fig. There were 10 sDNBs (**S11 Table**)  sDNB and early-warning signals based on the other threshold.(XLSX)  Click here for additional data file
Genes (9): BST2, AMBP, GSTZ1, IFIT1, RAB5A, TIMM10, CASP5, FGL2, XAF1

Column: pcbi.1005633.s013.xlsx-Table_S11-Unnamed_176
Caption: influenza symptoms, as shown in Fig 3 and S2 Fig. There were 10 sDNBs (**S11 Table**)  sDNB and early-warning signals based on the other threshold.(XLSX)  Click here for additional data file
Genes (9): STAT2, IFI44L, RPS9, PAICS, PRR16, FGF13, UBE2L6, TBCC, IFIT2

Column: pcbi.1005633.s013.xlsx-Table_S11-Unnamed_177
Caption: influenza symptoms, as shown in Fig 3 and S2 Fig. There were 10 sDNBs (**S11 Table**)  sDNB and early-warning signals based on the other threshold.(XLSX)  Click here for additional data file
Genes (9): IFI35, TAP1, COX5B, MRPS18C, ERO1A, NUSAP1, CPS1, CLIC1, TMEM50B

Column: pcbi.1005633.s013.xlsx-Table_S11-Unnamed_178
Caption: influenza symptoms, as shown in Fig 3 and S2 Fig. There were 10 sDNBs (**S11 Table**)  sDNB and early-warning signals based on the other threshold.(XLSX)  Click here for additional data file
Genes (9): AP1S2, PLA2G15, SKP2, H3C4, SHFL, DNAJC1, OTC, AKAP7, CCRL2

Column: pcbi.1005633.s013.xlsx-Table_S11-Unnamed_179
Caption: influenza symptoms, as shown in Fig 3 and S2 Fig. There were 10 sDNBs (**S11 Table**)  sDNB and early-warning signals based on the other threshold.(XLSX)  Click here for additional data file
Genes (9): RNF32, CD46, MX2, ZFY, GTPBP1, IFIT3, TIMP3, RAB29, NAGK

Column: pcbi.1005633.s013.xlsx-Table_S11-Unnamed_180
Caption: influenza symptoms, as shown in Fig 3 and S2 Fig. There were 10 sDNBs (**S11 Table**)  sDNB and early-warning signals based on the other threshold.(XLSX)  Click here for additional data file
Genes (9): OAS2, COX6C, SLC7A7, PFDN4, SLC43A3, P2RY14, TMX1, SP100, TMEM62

Column: pcbi.1005633.s013.xlsx-Table_S11-Unnamed_181
Caption: influenza symptoms, as shown in Fig 3 and S2 Fig. There were 10 sDNBs (**S11 Table**)  sDNB and early-warning signals based on the other threshold.(XLSX)  Click here for additional data file
Genes (9): SP110, TFF1, IFIT5, ADGRG6, PRRG4, TOR1B, NPC2, TUBA1A, MTMR11

Column: pcbi.1005633.s013.xlsx-Table_S11-Unnamed_182
Caption: influenza symptoms, as shown in Fig 3 and S2 Fig. There were 10 sDNBs (**S11 Table**)  sDNB and early-warning signals based on the other threshold.(XLSX)  Click here for additional data file
Genes (9): IL1B, ARK2N, RCAN1, RPL30, MAP3K5, DELE1, BTRC, ENSA, SP140

Column: pcbi.1005633.s013.xlsx-Table_S11-Unnamed_183
Caption: influenza symptoms, as shown in Fig 3 and S2 Fig. There were 10 sDNBs (**S11 Table**)  sDNB and early-warning signals based on the other threshold.(XLSX)  Click here for additional data file
Genes (9): CKB, TPRKB, CLIC1, PTP4A2, FBN1, UTS2, AIM2, STAT1, SLC2A6

Column: pcbi.1005633.s013.xlsx-Table_S11-Unnamed_184
Caption: influenza symptoms, as shown in Fig 3 and S2 Fig. There were 10 sDNBs (**S11 Table**)  sDNB and early-warning signals based on the other threshold.(XLSX)  Click here for additional data file
Genes (9): UBE2L6, TMEM255A, ACOT9, TOR4A, SALL1, TMEM123, RAP1GAP, GRB2, IRF5

Column: pcbi.1005633.s013.xlsx-Table_S11-Unnamed_185
Caption: influenza symptoms, as shown in Fig 3 and S2 Fig. There were 10 sDNBs (**S11 Table**)  sDNB and early-warning signals based on the other threshold.(XLSX)  Click here for additional data file
Genes (9): LTBR, EEF1A2, RIGI, ZNF253, MRPL11, TMEM185B, USP25, PARP12, EIF2AK2

Column: pcbi.1005633.s013.xlsx-Table_S11-Unnamed_186
Caption: influenza symptoms, as shown in Fig 3 and S2 Fig. There were 10 sDNBs (**S11 Table**)  sDNB and early-warning signals based on the other threshold.(XLSX)  Click here for additional data file
Genes (9): PA2G4, XAF1, RPS21, DDAH1, TOP1, STIMATE, RAB20, OBSL1, PSMB9

Column: pcbi.1005633.s013.xlsx-Table_S11-Unnamed_187
Caption: influenza symptoms, as shown in Fig 3 and S2 Fig. There were 10 sDNBs (**S11 Table**)  sDNB and early-warning signals based on the other threshold.(XLSX)  Click here for additional data file
Genes (9): C3AR1, TNFAIP6, TM9SF1, SHFL, RCAN1, NUDT15, AIM2, KRT18, HNMT

Column: pcbi.1005633.s013.xlsx-Table_S11-Unnamed_188
Caption: influenza symptoms, as shown in Fig 3 and S2 Fig. There were 10 sDNBs (**S11 Table**)  sDNB and early-warning signals based on the other threshold.(XLSX)  Click here for additional data file
Genes (9): CMTR1, TMT1A, XIAP, LMNB1, POSTN, MTHFD2, GCNT1, TMOD2, IRF2

Column: pcbi.1005633.s013.xlsx-Table_S11-Unnamed_189
Caption: influenza symptoms, as shown in Fig 3 and S2 Fig. There were 10 sDNBs (**S11 Table**)  sDNB and early-warning signals based on the other threshold.(XLSX)  Click here for additional data file
Genes (9): CASP1, SLC27A3, IRF7, ATG7, GATA6, DNAJC7, NIP7, CTSL, APOL2

Column: pcbi.1005633.s013.xlsx-Table_S11-Unnamed_190
Caption: influenza symptoms, as shown in Fig 3 and S2 Fig. There were 10 sDNBs (**S11 Table**)  sDNB and early-warning signals based on the other threshold.(XLSX)  Click here for additional data file
Genes (9): RIOK3, NUDT2, VAMP3, KCNMB1, EDEM2, SLC25A28, HES1, USP25, RPL27

Column: pcbi.1005633.s013.xlsx-Table_S11-Unnamed_191
Caption: influenza symptoms, as shown in Fig 3 and S2 Fig. There were 10 sDNBs (**S11 Table**)  sDNB and early-warning signals based on the other threshold.(XLSX)  Click here for additional data file
Genes (9): ENTPD1, DEGS1, MAP2K6, TMEM50B, CD38, XAF1, PDE4B, GSDME, TMX1
